Paper: PMC7010798
Gene lists read by software from the paper's tables and supplementary files (Rummagene). Names were converted to human gene symbols, whatever the organism studied; row order is not kept.

Column: 41467_2020_14442_MOESM6_ESM.xlsx-Supplementary_Data_Fig4C-Unnamed_1
Genes (9): CCL20 IL10 IL13 IL17A IL2 IL5 IL6 IL9 TNF

Column: 41467_2020_14442_MOESM6_ESM.xlsx-Supplementary_Fig_2-Transcriptional_analysis_of_CD4_T_cell_subsets_during_aging
Genes (50): AHR APP BATF BCL2L11 CCL3 CCL4 CCL5 CCR6 CCR8 CD27 CD48 CD58 CD7 CISH CTLA4 CXCR3 EGR2 FOXP3 GNLY GZMB IFITM1 IKZF2 IL17F IL18R1 IL2RA IL2RB IL7R IRF4 ITGA6 KLRB1 LCK LEF1 LGALS3 MAF NFIL3 NFKB2 NFKBIA NOTCH1 PRDM1 PRF1 RELB SELL SMAD5 SOCS1 TBX21 TCF7 TGFBR2 TIGIT TNF TNFRSF4

Column: 41467_2020_14442_MOESM6_ESM.xlsx-Supplementary_Fig_5-Unnamed_1
Genes (8): CTNNB1 DKK1 GSK3B HDAC1 HDAC3 IRF4 LEF1 TCF4
